Source: Rummagene, which extracts columns of genes from supplementary tables. Genes are given as human symbols even where the study used another organism, and not in the table's order.

Genes (14): ANKK1, CHRNA5, DNAJC10, DAPK1, MRC1, PRDM2, CTSB, HLA-DRB5, CCDC154, MSRB2, PTPRH, CLIP1, HLA-DRB1, DNAH1
Column: ijms-23-07086.nxml--Gene
Caption: including 11 heterozygous and 6 homozygous, were previously reported to be associated with PD (**Table 1**)  Summary of shared variants in affected siblings previously associated with PDHLA-DRB5HLA-DRB1MRC1PRDM2DNAJC10DNAH1CTSBDAPK1MSRB2ANKK1CLIP1CHRNA5CCDC154PTPRH

Paper: PMC9266886
